Paper: PMC12620452
Source: Rummagene, which extracts columns of genes from supplementary tables. Genes are given as human symbols even where the study used another organism, and not in the table's order.

Column: Table_2.XLSX-diffGeneExp-id
Genes (35): STAT1, TNFSF10, MX1, NAT1, CD151, BIRC3, IRF7, BST2, S100A8, BMP4, MAPK3, CHUK, HMGA1, ETV7, PRDX4, ITGAV, ITGA4, FAS, XAF1, EIF2AK2, MAD2L1, EZH2, SKI, RSAD2, OAS2, IFNG, MYH9, IFI6, CASP3, S100A9, IFI27, IL15, ATP2A3, CXCL10, BIRC2
